Gene lists read by software from the paper's tables and supplementary files (Rummagene). Names were converted to human gene symbols, whatever the organism studied; row order is not kept.

Genes (140): AKAP5, AMD1, AMER2, APOA1, ASTN1, BBS1, BCAS1, BICC1, BSN, CCSAP, CD36, CDV3, CEP20, CEP85, CEP95, CIRBP, CLIP1, CMBL, CNPY3, CPLX1, CPLX2, CRHBP, CWC15, CYP21A2, DDX3Y, EDF1, EFNB2, EFR3A, EGF, EMB, ENSA, ERCC5, ESPN, FKBP3, FOXK1, GFRA1, GON4L, GPR17, GPRIN3, GRIN1, HABP4, HK3, HMGN2, HMGN3, ICAM5, IL18, IRAK1, JADE1, KCNJ4, KDM3B, KIAA1217, KLHL2, KNOP1, LASP1, LBH, LDB2, LUZP1, MANF, MAP10, MAP1A, MAP4, MAP6, MAP7, MAP9, MAPT, MED13, MESD, MLIP, MYDGF, MYT1L, NACAD, NENF, NGRN, NHSL1, NOL12, NPTX1, NPTX2, NRBF2, NRCAM, NUCKS1, NUDT4, NUFIP2, OLIG1, ORC2, OXR1, PALB2, PALM, PALM2AKAP2, PALMD, PCP4, PCSK1, PDZD4, PENK, PER3, PIGQ, PLIN2, PPP1R2, PQBP1, PRR3, PRRT3, PTPRM, PYM1, RBM10, RBM3, RBM5, RBMX, RELL2, RFT1, RGMB, RTN4, RUNDC1, SAFB, SARNP, SCOC, SF3A1, SGTB, SMG7, SNPH, SNW1, SPICE1, SPRY3, SSBP3, STOX2, STX3, SUMF1, SUMO1, SV2C, SYAP1, SYNPO, TFEB, TMA7, TOP2A, TUBGCP5, ULK4, VGF, WAC, WIPF3, YAF2, ZFP41, ZYX
Column: 41420_2023_1677_MOESM5_ESM.xlsx-240-ranked-Unnamed_2; 41420_2023_1677_MOESM5_ESM.xlsx-240-ranked-Unnamed_39
Caption: of 240 proteins were differentially expressed (DE) across all manipulations (Fig. 7A and File 1–**5**)  Data Set 5

Paper: PMC10582027
